Source: Rummagene, which extracts columns of genes from supplementary tables. Genes are given as human symbols even where the study used another organism, and not in the table's order.

Genes (324): AAK1, ACAA2, ACTR3, ADAM10, ADAM8, ADGRG5, AKT3, ALOX5AP, ALYREF, AOAH, APOBEC3G, APOL6, AREG, ARF6, ARHGAP25, ARHGEF3, ARID5B, ARPC1B, ATM, ATP2B4, ATP5F1E, ATP5ME, ATP5MF, ATP5MK, BABAM2, BCAS2, BHLHE40, BLOC1S1, BLTP1, BTG2, CALR, CAMK4, CASK, CBX4, CCL3, CCL4, CCND3, CCNH, CCNL1, CD2, CD5, CD55, CD69, CD74, CDC14A, CDC42EP3, CDKN2D, CEBPD, CELF2, CEMIP2, CHURC1, CITED2, CKLF, CLDND1, CLIC3, CMC1, CNOT6L, COTL1, CREM, CSRNP1, CTSC, CX3CR1, CXCR4, DDIT4, DENND2D, DGKD, DIP2A, DNAJB1, DOCK8, DPYD, DUSP1, DUSP2, DYNLL1, DYNLL2, ECH1, EIF1, EIF4G3, EIF5A, ERN1, EXOC4, FBXL17, FCRL6, FKBP5, FOS, FOSB, FOSL2, FRYL, FTH1, GABARAPL1, GADD45B, GBP1, GBP2, GBP4, GBP5, GIMAP4, GIMAP7, GLCCI1, GLUL, GNLY, GPATCH8, GPRIN3, GRK2, GZMB, GZMK, H1-2, H4C3, HERPUD1, HIVEP3, HLA-DPB1, HLA-DRB1, HLA-DRB5, HNRNPA0, HNRNPL, HSH2D, IDI1, IER2, IFI16, IFITM3, IKZF2, IKZF3, IL7R, IQGAP2, IRF1, IRF2, ISG20, ITFG1, ITGB1, JAK3, JAKMIP2, JUN, JUNB, JUND, KDELR2, KIF13B, KIR2DL1, KIR2DL3, KIR3DL1, KLF12, KLF13, KLF6, KLRB1, KLRC1, KLRD1, LBH, LEPROTL1, LGALS1, LIME1, LPGAT1, LTB, LYST, MAF1, MAML2, MAPK1IP1L, MBD5, MBP, MCL1, METRNL, MICOS10, MRPS6, MSL2, MT-ATP8, MT-ND3, MT-ND6, MT2A, NAA38, NCALD, NCOA1, NCOR2, NDUFA11, NDUFA13, NDUFA3, NDUFB1, NDUFC1, NFIL3, NFKB1, NFKBIA, NIBAN1, NOSIP, NR4A2, NSMCE3, PAM, PAN3, PARP8, PCED1B, PCNX1, PDGFD, PDZD8, PET100, PICALM, PIK3IP1, PIK3R1, PIK3R5, PIM1, PIM3, PLCB1, PLCL2, PLEK, PLEKHA7, PMAIP1, POLR1D, POLR2L, PPP1R15A, PPP1R16B, PPP2R2B, PPP3CA, PRDM1, PRF1, PRKACB, PRPF6, PTGER2, PTPN6, PTPRCAP, PYHIN1, PZP, R3HDM2, RAB5IF, RABGAP1L, RAP1GAP2, RAP1GDS1, RASGEF1B, RBM38, RC3H1, RCC1, RECQL, RESF1, RIPOR2, RNF213, ROMO1, RPL26, RPL36A, RPS10, RPS26, RPS27L, RPS29, RPS4Y1, RUNX1, S100A11, S1PR1, S1PR4, SAMD9, SAMD9L, SAMHD1, SAMSN1, SAT1, SBDS, SCML4, SDHD, SELENOK, SELL, SERTAD1, SHOC2, SIPA1L1, SLA, SLA2, SLAMF7, SLC25A5, SLC2A3, SLFN5, SMAP2, SMCHD1, SMYD3, SNRPN, SOCS1, SPON2, SPPL2A, SRSF7, ST6GAL1, STAT1, STAT3, STK39, SYNE1, SYNGR1, SYNRG, SYTL3, TAGAP, TAGLN2, TAOK3, TBC1D5, TC2N, TCF7, TCIRG1, TENT5C, THEMIS, TIGIT, TMCO1, TMEM259, TNFAIP3, TNFAIP8, TNFRSF1B, TNIK, TOB1, TOMM20, TOX, TRERF1, TSC22D3, TSPAN5, TSPYL2, TUBA4A, TUBB4B, TXK, TXNIP, TYROBP, UBALD2, UBE2S, UCP2, UQCR10, USP25, USP28, USP34, VAMP2, VAV3, VPS13B, VPS13C, VPS37B, XAF1, YES1, YPEL5, ZBP1, ZBTB20, ZEB2, ZFP36, ZFP36L2, ZNF331, ZRANB2
Column: 44321_2025_338_MOESM3_ESM.xls-DEG_patient_groups_All_cells-Unnamed_1

Genes (454): AAK1, ABHD14B, ACAA2, ADAM10, ADAM8, ADRB2, AKT3, ALOX5AP, ANXA1, ANXA5, AOAH, APBA2, APOBEC3G, AREG, ARHGAP25, ARHGAP45, ARHGEF3, ARID1B, ARPC1B, ASCC3, ATP2B4, ATP5F1E, ATP5ME, ATP5MF, ATP5MJ, ATP5MK, ATR, ATXN1, BABAM2, BCAS2, BLOC1S1, BTG2, BTN3A1, BTN3A2, CALCOCO1, CALR, CAMK2D, CASP1, CASP4, CBLB, CBX4, CCL3, CCL3L3, CCL4, CCL4L2, CCND3, CCNH, CD2, CD300A, CD320, CD52, CD55, CD69, CD74, CD8A, CDC25B, CDC42EP3, CDK6, CDKN2D, CEBPB, CELF2, CEMIP2, CHST11, CHURC1, CIRBP, CKLF, CLIC3, CMC1, COG5, COL6A2, COPS9, COTL1, CPNE1, CPT1A, CRELD2, CTSC, CTSW, CX3CR1, CXCR4, CYTH4, CYTIP, DAXX, DDIT4, DDX3Y, DENND1B, DENND2D, DGKD, DGKZ, DIP2A, DNAJB1, DOCK11, DOCK8, DPYD, DSTN, DTHD1, DUSP1, DUSP2, DYNLL1, DYNLT1, ECH1, EEF1G, EIF1, EIF2S2, EIF4G3, EIF5A, ELAVL1, EMB, EOMES, EPSTI1, ERBIN, ETS1, FAM89B, FAS, FBXL17, FCRL3, FGFBP2, FKBP5, FLI1, FOS, FRYL, FTH1, GAB3, GADD45B, GBP1, GBP2, GBP4, GBP5, GIMAP4, GIMAP7, GLCCI1, GLUL, GNLY, GPATCH8, GPR65, GPRIN3, GRK2, GZMM, H1-10, H1-2, H1-3, H1-4, H3-3B, H4C3, HERPUD1, HIVEP3, HLA-DPB1, HLA-DQA1, HLA-DQA2, HLA-DQB1, HLA-DRA, HLA-DRB1, HLA-DRB5, HMOX2, HNRNPA0, HNRNPF, HNRNPL, HOPX, HSH2D, HSPA5, HSPB1, ID2, IER2, IFI16, IFITM3, IKZF1, IKZF2, IKZF3, IL16, ILK, INPP4A, INPP5D, IRF1, IRF2, ISG20, ITGB1, JAK3, JAKMIP2, JAZF1, JUN, JUNB, JUND, KCNAB2, KDELR2, KDM6A, KIF13B, KIR2DL1, KIR2DL3, KIR3DL1, KIR3DL2, KLF10, KLF12, KLF13, KLRB1, KLRC2, KLRC3, KLRC4-KLRK1, KLRF1, LAG3, LENG8, LEPROTL1, LGALS1, LIME1, LPGAT1, LY6E, LY9, MALT1, MAML2, MAP3K8, MAPK1IP1L, MAPKAPK2, MAZ, MBD5, MBP, MCOLN2, MDFIC, MESD, METRNL, MGAT1, MGAT4A, MICOS10, MRPL10, MRPL52, MRPS6, MT-ATP6, MT-ATP8, MT-ND3, MT-ND6, MT1X, MTSS1, MVP, MXRA7, MYBL1, MYH9, MYLIP, MYO1F, NAA38, NBEAL1, NCALD, NCOA1, NCOR2, NDUFA1, NDUFA11, NDUFA13, NDUFA3, NDUFB1, NDUFC1, NDUFC2, NF1, NFATC3, NFIL3, NFKBIA, NIBAN1, NLRC5, NME2, NR4A2, NSMCE3, ODC1, OGFR, OSBPL5, P2RY8, PA2G4, PAN3, PARP4, PARP8, PARP9, PCED1B, PCNX1, PDE4D, PDGFD, PDIA3, PECAM1, PET100, PGGHG, PICALM, PIK3CD, PIK3IP1, PIK3R1, PIK3R5, PIM1, PLCL2, PLEK, PLEKHA2, PLEKHA7, PLEKHF1, PNRC1, POLR1D, PPIB, PPP1R15A, PPP1R16B, PPP2R2B, PPP3CA, PRDM1, PRF1, PRKACB, PRMT2, PRPF6, PRSS23, PSME1, PSME2, PTGDR, PTGER2, PTK2B, PTMS, PTPN12, PTPN6, PTPRCAP, PTPRE, PTPRJ, PURA, PYHIN1, R3HDM2, RAB5IF, RABGAP1L, RAP1GAP2, RAP1GDS1, RAP2B, RAPGEF1, RASA3, RASGEF1B, RASGRP1, RASSF1, RBM3, RBM38, RC3H1, RCC1, RECQL, RHOC, RIPOR2, RNF213, ROMO1, RPL17, RPL26, RPL36A, RPL38, RPS10, RPS21, RPS26, RPS27, RPS27L, RPS29, RPS4Y1, RRAS2, RUNX1, S100A11, S1PR1, S1PR4, SAMD3, SAMD9, SAMD9L, SAMSN1, SAT1, SBDS, SCLT1, SCML4, SDF2L1, SDHD, SELENOK, SELL, SEMA4D, SERPINB6, SERTAD1, SH2D1A, SH2D2A, SHOC2, SIDT1, SIPA1, SLA, SLA2, SLAMF6, SLAMF7, SLC15A4, SLC2A3, SLC4A7, SLFN5, SMAP2, SMYD3, SNRPN, SORL1, SOS1, SP100, SPOCK2, SPON2, SRSF7, ST6GAL1, STAT1, STING1, STK38, SYNGR1, SYNRG, SYTL2, SYTL3, TAGAP, TAP1, TBC1D5, TBX21, TC2N, TCF12, TCIRG1, TENT5C, TIGIT, TM9SF3, TMC6, TMC8, TMCO1, TMEM14B, TMEM165, TMEM258, TMEM259, TNFAIP3, TNFAIP8, TOMM20, TRABD, TRAF3IP3, TRERF1, TRIM22, TRIP12, TSC22D3, TSPAN14, TSPAN32, TSPAN5, TSPO, TSPYL2, TUBA4A, TXK, TXNIP, TYROBP, UBALD2, UBC, UBE2F, UBE2S, UBE2V1, UPF2, UQCR10, UQCR11, USP28, USP34, UTY, VAMP2, VPS13B, VPS37B, XPO1, YES1, YPEL5, ZBP1, ZBTB1, ZBTB20, ZFP36, ZFP36L1, ZFP36L2, ZNF331, ZNF652, ZNF683, ZNF706, ZRANB2
Column: 44321_2025_338_MOESM3_ESM.xls-DEG_patient_groups_TRDV1-Unnamed_1

Genes (490): A2M, AAK1, ABI3, ABLIM1, ABTB3, ACTR3, ADAM10, ADGRE5, ADGRG1, AGPAT4, AKT3, ALOX5AP, ALYREF, AMBRA1, ANKRD44, AOAH, APOBEC3G, APOL6, ARB2A, AREG, ARF6, ARHGAP25, ARHGAP4, ARHGEF3, ARID1B, ARID5A, ARID5B, ARIH1, ARL6IP5, ARPC1B, ARPC5, ATF7IP2, ATG2A, ATM, ATP2B4, ATP5F1E, ATP5ME, ATP5MF, ATP6V0E1, ATP9B, ATXN1, AUTS2, B4GALT1, BABAM2, BCAS2, BCL3, BHLHE40, BLOC1S1, BLTP1, BRD2, BTG2, C12orf57, C1orf21, CADM1, CAMK4, CARD16, CBLB, CBX4, CCL3, CCL4, CCM2, CCND3, CCNH, CCNL1, CD2, CD226, CD27, CD300A, CD320, CD5, CD55, CD69, CD74, CD81, CDC14A, CDC42EP3, CDK17, CDK2AP2, CDK6, CEBPB, CELF2, CEMIP2, CHD1, CHST11, CHURC1, CITED2, CLDND1, CLEC2D, CMC1, CMIP, CNN2, CNOT6L, CPD, CREM, CSNK1D, CSRNP1, CTSC, CX3CR1, CXCR4, CYCS, CYTIP, DCXR, DDIT4, DDX17, DDX18, DDX3X, DDX3Y, DECR1, DENND2D, DGKD, DNAJA1, DNAJB1, DOCK8, DPYD, DTHD1, DUSP1, DUSP2, DUSP5, DYNLL1, DYNLL2, DYNLT1, EEF1G, EIF1, EIF4G3, EIF5A, EMP3, ERN1, ETS1, EXOC4, FAM177A1, FBXL17, FCGR3A, FCRL6, FGFBP2, FGR, FKBP5, FLT3LG, FOS, FOSB, FOSL2, FOXO1, FOXP1, FRYL, FTH1, GAB3, GABARAPL1, GADD45B, GBP1, GBP4, GBP5, GIMAP4, GIMAP7, GLCCI1, GNG2, GNPTAB, GPATCH8, GPCPD1, GPHN, GPRIN3, GRK2, GTF3C1, GZMB, GZMH, GZMK, H1-2, H1-4, H3-3B, H4C3, HERC4, HERPUD1, HIF1A, HIVEP3, HLA-B, HLA-DPA1, HLA-DRB1, HMGB2, HNRNPA0, HNRNPL, HOPX, HSPA5, ICAM2, IDI1, IER2, IFI16, IFITM3, IFNGR1, IKZF3, IL12RB2, IL18RAP, IL7R, INPP4A, IQGAP2, ISCA1, ISG20, ITFG1, ITGB1, ITK, ITM2A, JAK3, JAZF1, JUN, JUNB, JUND, KIF13B, KLF12, KLF2, KLF6, KLRC1, KLRD1, LAG3, LAIR1, LBH, LEPROTL1, LFNG, LGALS1, LIME1, LMNB1, LPGAT1, LPP, LRBA, LTB, LY9, LYAR, LYST, MAF1, MAN1A1, MAP1LC3B, MAP3K2, MAP3K8, MAPK1IP1L, MAPRE2, MARCHF7, MBD5, MBP, MCL1, METRNL, MIDN, MRPS6, MSL2, MT-ATP8, MT-CO2, MT-CYB, MT-ND3, MT-ND4, MT-ND5, MT-ND6, MT2A, MVP, MYLIP, MYO1F, MYOM2, NAA38, NBEAL1, NCALD, NCOA7, NCOR2, NCR3, NDUFA11, NDUFA13, NDUFA3, NDUFB1, NDUFC1, NFAT5, NFATC3, NFIL3, NFKB1, NFKBIA, NFKBIZ, NIBAN1, NLRC5, NOSIP, NPC1, NR3C1, NR4A2, NSG1, NSMCE3, PAM, PAN3, PARP8, PARP9, PBX4, PCED1B, PCNX1, PDE3B, PDE4B, PDE4D, PDE7A, PDGFD, PDZD8, PELI2, PGGHG, PHACTR2, PHF20, PIK3IP1, PIK3R1, PIK3R5, PIM1, PIM2, PIM3, PLCL2, PLEK, PLEKHA2, PLEKHA7, PLEKHF1, PLIN2, PMAIP1, POLR1D, PPP1R15A, PPP1R16B, PPP2R2B, PRDM1, PRF1, PRKACB, PRKCH, PRKCQ, PRSS23, PSMA1, PTGDR, PTGER2, PTGER4, PTP4A1, PTPN4, PTPN6, PTPRCAP, PTPRE, PYHIN1, PZP, R3HDM2, RAB5IF, RABGAP1L, RAP1GAP2, RAP1GDS1, RAPGEF1, RASA2, RASA3, RASGEF1B, RBM3, RBM38, RCC1, RESF1, RFTN1, RGS2, RIOK3, RIPOR2, RLF, RNF115, RNF125, RNF126, RNF130, RNF19A, RNF213, ROMO1, RPL17, RPL26, RPL36A, RPS10, RPS26, RPS27L, RPS5, RUNX1, S100A10, S100A11, S1PR1, S1PR4, SACM1L, SAMD9, SAMHD1, SAT1, SBDS, SCAPER, SDCBP, SEC14L1, SELENOK, SELL, SELPLG, SERTAD1, SF3B5, SFPQ, SH3BP5, SIPA1, SIPA1L1, SLA, SLA2, SLAMF6, SLC15A4, SLC25A5, SLC2A3, SLC71A1, SLC7A5, SLFN5, SMAP2, SMCHD1, SMDT1, SMYD3, SNRPN, SNX5, SOCS1, SORL1, SPON2, SPPL2A, SRGN, SRSF2, SRSF3, SRSF7, SS18L2, SSBP3, SSH2, ST6GAL1, STAG2, STAT1, STAT3, STIM1, STK17B, STK38, STK39, STOM, SURF4, SYNE1, SYNRG, SYTL3, TAGAP, TAGLN2, TAOK3, TAP1, TBC1D22A, TBC1D5, TCF12, TCF7, TCIRG1, TENT5C, TERF1, TGFBR3, THEMIS, THEMIS2, TIMP1, TLE1, TMC6, TMEM179B, TMEM259, TNFAIP3, TNFAIP8, TNFRSF1B, TNIK, TOB1, TRAF3IP3, TRIM22, TRPC4AP, TSC22D3, TSPYL2, TTC38, TUBA1B, TUBA4A, TUBB, TUBB4B, TXNIP, TYROBP, UBALD2, UBC, UBE2S, UBL3, UCP2, UQCR10, USP28, USP34, UTY, VAMP2, VAV3, VCL, VMP1, VPS13B, VPS13C, VPS37B, WWOX, XAF1, XPO1, YES1, YPEL5, ZBP1, ZBTB1, ZBTB16, ZBTB20, ZEB2, ZFAND3, ZFAND5, ZFP36, ZFP36L2, ZNF331, ZNF600, ZNF683, ZRANB2
Column: 44321_2025_338_MOESM3_ESM.xls-DEG_patient_groups_TRDV2-Unnamed_1

Genes (506): AAK1, ABHD17A, ABLIM1, ACAA2, ACSL3, ACTG1, ADGRG1, ADGRG5, ADIPOR2, ADK, AHNAK, AKIRIN2, AKT3, ANKRD44, ANXA1, ANXA5, APBA2, APOBEC3G, ARF6, ARHGAP15, ARHGAP25, ARID1B, ARL6IP1, ARPC1B, ASH1L, ATM, ATP2B4, ATP5F1E, ATP5ME, ATP5MJ, ATP9B, ATXN1, BCL11B, BCR, BHLHE40, BLOC1S1, BLTP1, BTN3A2, C1orf162, C1orf174, CA5B, CALR, CAMK2D, CAMK4, CASK, CASP1, CCL4L2, CCM2, CD2, CD300A, CD320, CD3G, CD52, CD55, CD69, CD7, CD74, CD81, CD8A, CD8B, CDC14A, CDC25B, CDC42EP3, CDK11A, CDKAL1, CDKN2D, CEBPB, CEBPZ, CELF2, CEMIP2, CFL1, CHD3, CHD9, CHST12, CIRBP, CKLF, CLDND1, CLEC2D, CLIC3, CMC1, CNOT1, CNOT6L, COL6A2, COP1, COPB2, COPS9, CORO1B, COTL1, CPNE1, CREBZF, CSNK2A1, CST7, CTSD, CUL5, CXCR3, CXCR4, CYRIA, CYTH4, CYTIP, DAZAP2, DDIT4, DDX17, DDX18, DDX3Y, DEGS1, DENND4A, DGKD, DIP2A, DNAJB1, DNAJB6, DNPEP, DOCK10, DOCK8, DPYD, DSTN, DTHD1, DUSP1, DUSP2, DUSP5, DYNLL1, DYNLT1, ECH1, EEF1G, EFHD2, EIF1, EIF1AX, EIF2S2, EIF4E3, EIF5A, ELMO1, EMB, EPSTI1, ERAP2, ERN1, ESYT2, ETS1, ETV6, F2R, FAM89B, FAS, FCGR3A, FCMR, FCRL3, FGFBP2, FKBP3, FKBP5, FLT3LG, FOS, FOXN3, FOXO1, FRYL, FTH1, FYRD1, GADD45B, GATA3, GBP1, GBP2, GBP4, GBP5, GET3, GIMAP4, GIMAP7, GLCCI1, GLRX, GLUL, GNG2, GNLY, GPATCH8, GPHN, GPR65, GPRIN3, GRK2, GSTK1, GSTP1, GZMB, GZMH, GZMK, GZMM, H1-10, H1-4, H4C3, HDDC2, HERC1, HERPUD1, HIVEP3, HLA-B, HLA-C, HLA-DPA1, HLA-DPB1, HLA-DQA1, HLA-DQA2, HLA-DQB1, HLA-DRA, HLA-DRB1, HLA-DRB5, HOPX, HSH2D, HSPA5, HUWE1, ID2, IER2, IFITM2, IFITM3, IKZF1, IL2RB, IL32, IL7R, INPP4B, IRF1, ITCH, ITFG1, ITGA4, ITGB1, ITGB2, ITM2A, JAK3, JAZF1, JUN, JUNB, JUND, KDELR2, KDM6A, KIF13B, KIR2DL3, KIR3DL1, KLF12, KLF13, KLRB1, KLRC2, KLRC3, KLRC4-KLRK1, KLRF1, KLRG1, KRT10, LAG3, LEF1, LGALS1, LGALS3, LIME1, LITAF, LPCAT1, LRBA, LRPPRC, LTA4H, LTB, LYAR, MAML2, MAN1A2, MAP3K5, MAP3K8, MBD4, MBNL1, MCM9, MCOLN2, MCUB, MDFIC, ME2, MECP2, METRNL, MICOS10, MKLN1, MOB3A, MRPL10, MSL2, MT-ATP6, MT-ATP8, MT-CO2, MT-ND3, MT-ND5, MT-ND6, MT1X, MT2A, MXRA7, MYL6, MYLIP, NBEAL1, NCALD, NCAM1, NCOA2, NCOA7, NCOR2, NCR3, NDUFA1, NDUFA11, NDUFA13, NDUFA3, NDUFB1, NDUFC1, NDUFC2, NEK7, NFIL3, NFKBIA, NIBAN1, NICOL1, NKG7, NLRC3, NLRC5, NME2, OGDH, OSBPL5, OXNAD1, P2RY8, PAM, PAN3, PARP8, PATL2, PBXIP1, PCNX1, PDE3B, PDE4D, PDE7A, PDGFD, PDIA3, PDZD8, PECAM1, PET100, PFN1, PHACTR4, PHF21A, PICALM, PIK3IP1, PIK3R1, PIK3R5, PIM1, PIM3, PIP4K2A, PLAC8, PLCG2, PLCL2, PLEK, PLEKHA7, PLP2, POLR2L, POMP, PPIB, PPP1R15A, PPP2R2B, PPP3CA, PRDM1, PRDX5, PRF1, PRKACB, PRKX, PRMT2, PRPF6, PTMS, PTPN12, PTPN6, PTPRCAP, R3HDM2, RAB5IF, RABGAP1L, RAP1GDS1, RASGEF1B, RASSF1, RBM3, RBM38, RC3H1, RESF1, RHOA, RHOG, RHOH, RIPOR2, RNF145, RNF213, ROMO1, RORA, RPL17, RPL26, RPL34, RPL36, RPL36A, RPL37, RPL37A, RPL38, RPL39, RPL4, RPL41, RPS10, RPS21, RPS26, RPS27, RPS28, RPS29, RPS4Y1, RPS5, RPS8, RRAS2, S100A11, S100A4, S1PR1, S1PR4, S1PR5, SAMHD1, SAMSN1, SBDS, SCFD1, SCML4, SDHD, SEC24B, SEC62, SEL1L3, SELL, SFMBT2, SGCD, SH2D1B, SH2D2A, SH3BGRL3, SHOC2, SIK3, SKIC3, SLA, SLC4A7, SLF1, SLFN12L, SLFN5, SLK, SMAP2, SMG1, SMS, SNRPF, SNRPN, SON, SORL1, SOS1, SPIDR, SPON2, SRGN, SRRT, ST3GAL1, ST6GAL1, STAG1, STAG2, STAT1, SUCLG2, SUPT3H, SYNGR1, SYNRG, SYTL2, SYTL3, TAGAP, TAOK3, TBC1D5, TC2N, TCF7, TCIRG1, TECR, THEMIS, TLE5, TMC8, TMEM123, TMEM14B, TMEM181, TMEM259, TNFAIP3, TNIK, TNRC6B, TOB1, TRABD, TRERF1, TRIP12, TSC22D3, TSPAN14, TSPAN5, TSPO, TTC38, TUBA4A, TXK, TXNIP, TYROBP, TZMP1, UBALD2, UBE2F, UBE2L6, UBE2V1, UBE3C, UBE4A, UBL3, UPF2, UQCR11, USP25, USP34, UTY, VAMP2, VPS13A, VPS28, WDR43, WDR70, WNK1, WWP1, XAF1, XCL1, XCL2, XPO1, YPEL3, ZAP70, ZBP1, ZBTB20, ZEB1, ZFP36, ZFP36L1, ZFPM1, ZNF638, ZNF652, ZNF683, ZRANB2
Column: 44321_2025_338_MOESM3_ESM.xls-DEG_patient_groups_TRDV3-Unnamed_1

Paper: PMC12808275 (part 1 of 3)
